Paper: PMC5803315
Gene lists read by software from the paper's tables and supplementary files (Rummagene). Names were converted to human gene symbols, whatever the organism studied; row order is not kept.

Column: v1.xml-Table_1-Antibody
Genes (7): TCL1A, CD163, IL3RA, CD4, CR2, CR1, CD68

Column: v1.xml-Table_2-Gene
Genes (9): PRF1, SH2D1A, AP3B1, RAB27A, UNC13D, STX11, STXBP2, LYST, XIAP
